Paper: PMC7131892 (part 48 of 222)
Gene lists read by software from the paper's tables and supplementary files (Rummagene). Names were converted to human gene symbols, whatever the organism studied; row order is not kept.

Column: NIHMS1554664-supplement-Sup_DataSet_5.xlsx-GO_ALS-Unnamed_12
Caption: top of the list by performing an incremental enrichment analysis (Methods, see Supplementary Data 4–**5**)  Supplementary Data 5 Gene ontologies of brain disorder risk genes based on cMAGMA
Genes (291): ABCC2, ADAMTS6, ADD1, AFG3L2, AGA, AK6, AKAP8, AKAP8L, AKT2, AP2S1, APOA1, APOA2, APOA5, APPBP2, ATP8A2, ATXN3, AXIN1, BAIAP3, BCL2L10, BID, BLOC1S6, BMP7, BNIP1, BUD23, C1QBP, C9orf72, CASP8, CAT, CAV1, CBFB, CCDC88C, CCL26, CCT5, CD44, CD74, CDC25C, CDC50A, CDH10, CDHR2, CDK13, CDKL3, CELF4, CEMIP, CENPT, CLCN3, CLDN18, CNOT3, CSGALNACT1, CTNNA1, CTSC, CUBN, CX3CL1, CYBA, DDX11, DDX20, DEPDC5, DERL2, DHCR24, DHX33, DNAJB1, DNM1, DRD2, DRD4, EDEM2, EDN1, EED, EEF2K, EGFR, EHD3, EIF2AK1, ELOF1, ELP4, EP300, EPB41L3, EPB41L5, ERCC2, ERP29, ETS1, EXOC4, EYA2, F11, FBLN1, FBXO31, FCGR2B, FGF10, FIG4, FLT4, FOXA2, FOXC1, FSCN1, FYN, GAL, GCLM, GCN1, GDPD3, GIPC1, GLI3, GOPC, GOSR2, GPI, GPR35, GSK3B, HBA1, HBZ, HCRT, HDLBP, HES1, HEXB, HGF, HILPDA, HOXA3, HS6ST1, HSD17B2, HSPA8, HSPB1, IARS2, IFNGR1, IFRD1, IGF1, IL18R1, IL1B, IL23A, IL36A, INHBA, ITGA2B, JADE2, JAK2, JUP, KCNJ5, KCNK2, KIAA0586, KIF14, KIF20A, KIF3B, KIFAP3, KLC3, KLHL42, KMT2A, KPNA5, KPNB1, LBP, LDLR, LGALS8, LILRA1, LIMA1, LRP1, LRP6, LTBP1, MAP1LC3A, MAPK3, MAPKAPK3, MARK3, MDH1, MED24, MEF2C, MET, METTL1, MGST2, MKS1, MNAT1, MRI1, MTMR2, MYH10, MYH7, MYLK, MYOC, MYOD1, NCBP2, NCOA1, NDUFC1, NDUFS1, NEDD4, NFKB1, NKX3-2, NLK, NLRP3, NPRL3, NR1H3, NR1H4, NRP1, NSD2, NSF, OPN3, OR8K1, OSBPL3, P2RX4, P2RX7, P3H2, PABPC1, PAFAH1B1, PARP3, PAX6, PDE3A, PDPN, PFKL, PGAP6, PIK3CA, PIP4K2C, PKD1, PKN1, PLA2G12A, PLA2G2F, PLAUR, PNPLA3, POLA2, POLR2E, PPARGC1A, PPM1A, PPP3CB, PSEN1, PTGES3, PTGS2, PTPMT1, PTPN3, PTPRU, RAB11FIP3, RAB17, RAB21, RAB32, RANBP9, RAP1B, RBCK1, REST, ROGDI, RORA, RPL3, RPS27A, RTN4, SARM1, SARS1, SCARB1, SCFD1, SEC16B, SEC62, SENP1, SEPHS1, SERPING1, SFRP1, SH3RF1, SIRT1, SIX4, SLC11A1, SLC11A2, SLC1A1, SLC25A13, SLC25A36, SLC46A1, SLC8A3, SLC9A3, SOX8, SP100, SPAG5, SPI1, SRF, ST8SIA4, STX10, STX4, STX6, SULT1B1, TACR2, TARBP1, TBC1D30, TBPL1, TBX6, TEAD2, TGFBR3, TGFBRAP1, TLR6, TMED2, TMEM175, TOMM22, TPR, TRIB3, TRIP11, TRPV5, TSPO, UGT2A1, UNC13A, USP6, VANGL2, VASH1, VASP, VCAN, VTN, WAPL, XBP1, XPR1, YBX1, ZC3H7B, ZFYVE16, ZNF365

Column: NIHMS1554664-supplement-Sup_DataSet_5.xlsx-GO_ALS-Unnamed_13
Caption: top of the list by performing an incremental enrichment analysis (Methods, see Supplementary Data 4–**5**)  Supplementary Data 5 Gene ontologies of brain disorder risk genes based on cMAGMA
Genes (305): AARS1, ABCC1, ABCC11, ABL1, ACHE, ACTN4, ACVR2B, ADD1, ADORA2A, AFG3L2, AOPEP, AP3B2, AP4E1, APEX1, APOA1, APOA4, APOA5, APOC3, APOH, ARFGEF1, ARHGAP44, ASIC2, ATP1B3, ATP2B4, ATPSCKMT, AXIN1, BAIAP2L1, BAIAP3, BCAR1, BCL11A, BCL2, BLOC1S6, BMP7, BNIP1, BRCA1, C2CD5, CAPZB, CBARP, CCM2, CCNH, CD2, CD209, CD36, CD74, CDC37L1, CEACAM1, CELSR1, CELSR3, CERS4, CLTC, CNP, COG3, CPB2, CPEB3, CPOX, CPT1A, CREB1, CTNNA2, CTTN, CUBN, CX3CL1, CX3CR1, CYFIP2, CYP27B1, DDX11, DICER1, DMRT3, DNAJA1, DNAJB1, DNAJC5, DPEP1, DRD4, DUSP1, EDN1, EED, EEF1A2, EIF2AK1, ELN, ELP3, ENG, ENO1, EP300, ERCC2, ERCC8, ERGIC1, ETF1, EXOC4, EXT2, EZH2, EZR, FBXW11, FBXW7, FGFR1, FGFR2, FHIP1B, FYN, G6PC2, GHRL, GLI2, GLI3, GNAO1, GNB5, GOLGA2, GPC1, GPI, GTSE1, HBA1, HBM, HDAC4, HES1, HEXB, HGF, HHEX, HIF1A, HOXA5, HOXD13, HSD17B13, HSD17B14, HSPA8, IFI6, IFNGR1, IFT20, IGF1, IGF1R, IGF2BP2, IGFBP5, IL10, IL12RB1, IL17F, IL1B, IL36RN, ITGA8, ITGAV, JAK2, JPH4, JUP, KANSL1, KCNA5, KCNAB2, KCNK1, KIF20A, KIF2A, KLC3, KLHL22, KPNA5, KPNB1, LBP, LIPG, LMOD2, LNPK, LRP1, LTBP1, MAP1LC3A, MAP2K4, MAPK3, MAPKAPK3, MARK2, MGST1, MIP, MOBP, MOCS3, MRE11, MTMR3, MYH7B, MYO16, MYOG, NACC2, NADK, NAPA, NCOA1, NDST4, NEK1, NEUROD1, NIBAN2, NLK, NLRP3, NMU, NOSTRIN, NOTCH3, NR1H3, NR1H4, NRDC, NSF, NSUN2, NTRK2, NUP153, NUP50, OIP5, OPRK1, OR5M9, P2RX4, P2RX7, PALM, PARP12, PASK, PAX6, PAX7, PDE7A, PDE8A, PEX14, PFKM, PFN1, PHF23, PHLDB2, PIBF1, PIK3CD, PKM, PKN1, PKP2, PLA2G2F, PLA2G4A, PLA2G5, PLAAT3, PMAIP1, POLR1G, POLR2C, PPARGC1A, PPP1R9B, PPP2R1A, PRKCZ, PROX1, PTGS1, PTPN3, PTPRN, PUS7, RAB21, RAB32, RAC1, RAI14, RAMAC, RANBP9, RARA, RBFOX2, RIF1, RNF216, RNF4, RORA, RP1, RPL22, RPS20, RPS3A, RRAGA, RRM2B, RTN4R, RXFP3, SCARB1, SCFD1, SCNN1B, SGTA, SH3YL1, SIRT5, SLC25A36, SLC34A2, SLC9A1, SMAD9, SNAI1, SPI1, SPTLC1, ST3GAL5, ST3GAL6, ST7L, STAT3, STX2, STX6, SULT2B1, SYNE2, TBC1D12, TBK1, TGFBR1, TGFBR3, TGFBRAP1, THAP4, THBS4, TLR1, TMEM108, TNC, TP53I3, TP73, TPR, TRIT1, TRMT11, TRPM5, TRPM6, TTK, UBA5, UBAC2, UGGT2, VAMP3, VANGL2, VAX2, VPS18, VRK1, VTA1, VTN, WBP4, WNT8A, WNT8B, XBP1, YOD1, ZC3H3, ZMYND11, ZNF207, ZNF304, ZP3, ZUP1

Column: NIHMS1554664-supplement-Sup_DataSet_5.xlsx-GO_ALS-Unnamed_14
Caption: top of the list by performing an incremental enrichment analysis (Methods, see Supplementary Data 4–**5**)  Supplementary Data 5 Gene ontologies of brain disorder risk genes based on cMAGMA
Genes (297): ABCC11, ABCC2, AGO1, AKAP8L, ANKRD27, APOA2, APOA4, APOA5, AQR, ARHGAP28, ATF4, ATF6, ATG5, ATP1B3, ATP2B4, AXIN1, BCL2, BLOC1S6, BNIP1, BNIP3, BRCA1, BRD8, BUD23, CAMTA2, CAPN3, CAT, CCN3, CCT5, CD4, CD9, CDKL3, CERS4, CHRNA3, CLP1, CLTC, CNP, CNR1, CNTN1, COL11A1, COQ2, CORO1A, CPB2, CPS1, CREM, CRYAB, CUL1, CUX2, CXCL12, CYBA, DEPDC5, DHCR24, DHX9, DIMT1, DKKL1, DNAJA1, DNM1, DNM2, DOC2A, DRC9, DTX2, DUSP10, EARS2, EEF2K, EIF2AK4, ELN, ELOF1, ELP3, ERCC2, ERRFI1, ESR1, F5, FBL, FBXW7, FCN1, FERMT2, FGF10, FGFR3, FOXA2, FOXC1, FYN, GALC, GCA, GDNF, GHR, GIPC1, GIPR, GLP2R, GNAS, GOPC, GOSR2, GPR68, GSK3B, GSTZ1, HBA2, HBG1, HBM, HCK, HDLBP, HGF, HIF1A, HK1, HMOX1, HOOK2, HOXA3, HS2ST1, HSD17B1, HSD17B3, HSPB1, IFRD1, IFT80, IGF1, IGHMBP2, IK, IL1B, IL33R, IL36B, IL36RN, ISL1, ITCH, ITGA7, ITGB1BP1, ITGB2, JAG2, JAK2, KANSL2, KAT8, KCNH4, KCNIP3, KCNK13, KCTD9, KDELR3, KDR, KIF18A, KIF20A, KIFAP3, KLHL21, LARGE2, LBP, LDLR, LIMCH1, LIPG, LITAF, LMOD2, LRP6, LYL1, MAN2B1, MAPK3, MAPT, MARK2, MARK3, MEF2C, METTL1, MMP25, MRE11, MRPL4, MTERF2, MTMR9, MYO10, NAPEPLD, NCAPD2, NCKAP1, NDST1, NDUFB7, NDUFS7, NLK, NLRP12, NMUR1, NOP58, NOS1, NOS1AP, NR1H3, NR1H4, NRP1, NSD2, NTRK2, NUCKS1, NUP153, OPTN, OR14K1, OSBPL3, PAEP, PAK1, PALM, PAX2, PBLD, PCBP4, PDE4D, PEX14, PGAP6, PGR, PHTF1, PKD1, PLA2G2D, PLAAT3, PLAT, PLCB4, PPARGC1A, PPID, PPP3CA, PPT1, PRKCB, PRKCZ, PRMT1, PROM1, PROX1, PROX2, PSEN1, PTGS1, PTGS2, PTPN21, PTPRH, PTRH2, PYGL, RAB11FIP3, RAB21, RAB27A, RAMAC, RAN, RFX3, RGCC, RNF4, RORA, RPH3A, RPH3AL, RPS27A, RTN4R, SATB1, SELP, SEMA3G, SENP3, SERPINE1, SGIP1, SIRT1, SIRT2, SIRT3, SIRT6, SKIL, SLC15A3, SLC19A2, SLC20A2, SLC34A1, SLC35B3, SLC46A1, SMAD7, SMPD3, SNCB, SNX1, SPACA1, SPAG5, SPI1, SPIRE1, SPPL2C, SRF, SRSF1, ST6GALNAC1, ST6GALNAC5, STAB2, STMN1, STX17, SYNE2, TBC1D30, TBK1, TBP, TBX5, TGFB1, TGFB2, TGM2, TLR6, TMED2, TMED7, TNFRSF9, TOM1, TOP2A, TOR1B, TRH, TRPM4, TRPV5, TSNARE1, TSPO, UBR2, UFL1, UGT1A9, UNC13D, UQCRC1, USE1, USP2, VDR, VEZF1, VIL1, VRK1, WASL, WNK1, WNT3, YOD1, ZBTB17, ZFAT, ZFYVE27

Column: NIHMS1554664-supplement-Sup_DataSet_5.xlsx-GO_ALS-Unnamed_15
Caption: top of the list by performing an incremental enrichment analysis (Methods, see Supplementary Data 4–**5**)  Supplementary Data 5 Gene ontologies of brain disorder risk genes based on cMAGMA
Genes (286): ABCA2, ACOX2, ACSL5, ACTA1, ADAM22, ADAMTS12, ADCY2, ADGRB2, ADORA1, ALDOA, ANK2, AOC3, AP2S1, AP3D1, APOA1, APOA2, APOA4, APOC3, APOF, AQP6, ASIP, AUTS2, B4GALT1, B4GALT6, BCL2, BID, BLOC1S6, BMP2, BMP5, BMP7, C1QBP, C5AR1, C5AR2, CALCOCO1, CAT, CCNH, CD1D, CD2, CD36, CD40, CDKL3, CEBPB, CELF4, CENPA, CENPF, CFHR3, CHMP2B, CIDEC, CLCN3, CLEC4M, CNP, COA1, COG3, COLGALT1, COMT, COTL1, COX15, CPEB2, CPEB3, CTNS, CUL2, CUL3, DDX17, DDX5, DECR2, DIMT1, DLG1, DMRT2, DNAJC3, DNM2, DTX2, DUSP10, EEF1A2, EGFR, EHD3, EIF3K, ELF5, ELP2, ERBB3, ERCC2, ERRFI1, EXOC4, EZH2, EZR, F11, FBLN1, FBXW11, FCGR2B, FGF10, FGF20, FLOT2, FNTA, FOXA2, FOXJ2, FOXP1, FSCN1, FXYD5, GATA4, GLI2, GLRA1, GNB1, GNE, GOLGA2, GPC1, GPR18, GPR20, GTF2B, GTF2H5, GUCA1B, HACD2, HBA1, HBD, HBG1, HCK, HDAC11, HES1, HIF1A, HMCN1, HNRNPC, HOOK3, HOXB3, HPCA, HS3ST3A1, HSD17B3, HSP90AB1, HSPA8, HSPB1, ICAM1, IFIH1, IFT20, IGF1, IGF2BP1, IL12B, IL1B, IL33, IL38, IL6R, ITCH, JADE2, JAK2, JUP, KANK1, KAT2A, KCNK6, KCTD17, KDELR2, KIF18A, KLC1, KLF6, KMT2A, KPNA6, LAMA3, LAMB1, LHCGR, LMO2, LMOD2, LRP10, LTBP1, LTF, MAN1A1, MAP1LC3B, MAPK3, MAPT, MCL1, MTMR4, MUL1, MX1, MYADM, MYLK, NAGPA, NCAPH2, NCBP1, NCF4, NDUFA5, NEDD4, NFATC1, NLK, NR1H4, NR4A3, NUP50, OR8J3, P2RX7, PABPC1, PAFAH1B1, PCDHA6, PDCD6, PDGFB, PEF1, PICALM, PIK3CD, PKM, PKN1, PLA2G2F, PLA2G6, PLAUR, PMAIP1, PPARGC1A, PPFIA1, PRKCI, PROX2, PRPF31, PSD, PSEN1, PTPN23, PTPN6, RAE1, RAN, RANGAP1, RARA, RB1CC1, RBM22, RC3H2, RGS4, RMI1, RORA, RP1, RPS27A, RPS6KB1, RTN4R, RUNX1T1, SARS2, SBNO2, SCMH1, SDCCAG8, SDHA, SELL, SERAC1, SERPINE1, SGTA, SIRT1, SIRT4, SLC19A2, SLC25A19, SLC34A1, SLC35B3, SLCO1A2, SMPD3, SNAI2, SNW1, SOCS1, SOCS3, SPAG5, ST6GAL1, STIM1, STX12, STX17, STX1A, STX2, STX6, SULT1E1, SULT2B1, SYNE2, SYNGR1, TARBP1, TCP11, TESC, TFAP4, TGFBR1, TIMM9, TLE4, TLR6, TMEM204, TNC, TNFAIP2, TNFSF11, TOM1, TOP2B, TOR1A, TRIM9, TRIP11, TRIT1, TSNARE1, TSPO, UFL1, UGT1A1, UGT1A6, USP28, USP6, UTRN, VAMP8, VRK1, WASL, WDR59, WNT11, XCL1, YBX1

Column: NIHMS1554664-supplement-Sup_DataSet_5.xlsx-GO_ALS-Unnamed_16
Caption: top of the list by performing an incremental enrichment analysis (Methods, see Supplementary Data 4–**5**)  Supplementary Data 5 Gene ontologies of brain disorder risk genes based on cMAGMA
Genes (268): ABCC6, ACTN2, ACVRL1, ADGRF5, ADRA1A, AIPL1, ALDOA, APEX1, APOA1, APOC3, APOH, ARL2BP, ARV1, ATG14, ATG4B, AXIN1, AZIN2, B4GALT1, BAMBI, BAX, BCR, BCS1L, BID, BIN3, BLOC1S1, BNIP1, BNIP3, BOK, BRD4, C9orf72, CACNA1C, CCND1, CCT2, CD44, CD9, CDC14A, CDHR5, CELSR3, CHMP5, CLCN3, CLTC, COL5A3, CPEB2, CREB1, CTNNA2, CYBA, CYTH2, DNAJC5, DNM2, DOCK2, DROSHA, EDNRB, EFL1, EGF, EGFR, EIF3E, ELF5, ELL, EMILIN1, ENO3, EP300, ERAP1, ERCC1, ESR1, ETF1, ETFBKMT, EXOC3L4, EXOC4, EYA1, FAP, FAT2, FBXW11, FGF10, FGFR2, FGFRL1, FIP1L1, FOXF1, FSTL4, FZD3, FZD7, GAL3ST1, GCG, GCH1, GCLM, GLI2, GOLGA2, GPAM, GPI, GSDMD, GSK3B, GTSE1, HBB, HBD, HBM, HCK, HCN2, HCRT, HDAC3, HDAC4, HES1, HEY2, HIF1A, HK3, HNF1A, HOXB3, HRG, HS3ST6, HSD11B2, HSP90AA1, IL1B, INPP4B, INPP5K, ITGB2, KANSL1, KAT2A, KCNJ2, KCNK1, KDELR2, KIF12, KIF26A, KIF3B, KLC1, KLF6, KMT2A, LAMA5, LDLR, LPGAT1, LRP2, LRP6, MAN2A1, MAPK3, MAPK8, MAPT, MARCO, MCM3, MEF2C, METTL4, MOBP, MSL2, MTAP, MTREX, MUC20, MYOG, NAA40, NAT10, NCF4, NCKAP1, NDUFA10, NEBL, NEDD4L, NFE2L2, NFKBIA, NHERF1, NKX2-5, NMU, NOS1, NPRL3, NR1D1, NR1H4, NSF, NTN1, NTRK2, NUCKS1, NUP160, NUTF2, OR5I1, P2RX1, P2RX6, PAFAH1B1, PAX8, PCSK2, PDCD6, PDPN, PHF23, PIK3CA, PLAAT3, PLS1, POR, PPARGC1A, PREX2, PRLR, PTGES3, PTGES3L-AARSD1, PTGS1, PTPN3, PTPRU, RAB27B, RAC1, RANBP6, RANGAP1, RARA, RARB, RB1, RBFOX2, RBX1, RELA, RGCC, RNF10, RNF113B, RNF13, RPS27A, RUFY3, SCD, SCGB1A1, SEC63, SEPTIN2, SERPINE1, SESN1, SFRP1, SGK3, SIRT1, SKIC8, SLAMF1, SLC25A10, SLC25A19, SLC25A23, SLC30A9, SLC52A1, SLITRK3, SNAI1, SNCA, SNW1, SNX5, SPAST, SPC25, SRF, STAT2, STAT3, STK24, STX6, SUB1, TARBP1, TBC1D30, TBK1, TFCP2, THOC1, TIMP3, TLR6, TM9SF4, TMEM87A, TMEM97, TNFRSF1A, TOMM40, TP73, TPO, TRMT11, TRMT2A, TULP3, TYRO3, TYROBP, UBC, UCN, UFL1, UGT1A8, UGT3A2, UNC13A, USP36, VAMP3, VAMP4, VAMP8, VPS35, VRK1, VTN, WNT7B, WNT8A, WNT9B, XBP1, ZYX

Column: NIHMS1554664-supplement-Sup_DataSet_5.xlsx-GO_ALS-Unnamed_17
Caption: top of the list by performing an incremental enrichment analysis (Methods, see Supplementary Data 4–**5**)  Supplementary Data 5 Gene ontologies of brain disorder risk genes based on cMAGMA
Genes (262): A4GALT, ACP3, ACTN4, ADAP1, AFG3L2, AKR7A2, AKT1, ALKBH8, AP3B2, APOA5, ARF6, ARNT, ARSA, ASPM, ATF6, ATXN2, AVP, AXIN1, AZIN2, BABAM2, BMP7, BNIP3, BRD4, C4BPB, CA9, CACNB3, CACNG7, CAMSAP1, CARS1, CASR, CCAR2, CCK, CCKBR, CCNA2, CCNH, CD36, CD74, CD96, CDC6, CDH1, CDON, CDT1, CENPQ, COL4A4, COMT, COPA, COPS5, CPEB3, CREB1, CREM, CSNK1A1, CTSC, CUL1, CUL3, DCBLD2, DCTPP1, DCUN1D1, DECR2, DNAJB1, DNAJC7, DNM1, DPYSL3, DTNBP1, DTYMK, EDN1, EDN3, EEF1A2, EFTUD2, EGR1, EIF2A, EIF4EBP2, ELP1, EP300, EPB41L3, EPHA2, ERBB2, ESR1, ETS2, EZH2, FCGR2B, FCN1, FNTA, FOXO3, FOXP1, GATA4, GATB, GFRA3, GJA1, GNAI2, GPAM, GPI, GPX7, HBB, HBG1, HCK, HIF1A, HM13, HOMER1, HYAL2, ICAM1, IGF1, IL1R2, IL23A, IP6K2, ISL1, ITGA5, ITPKB, JADE1, JUP, KAT2B, KCNA7, KIF13A, KIF2A, KLHL10, KLRD1, KMT2A, LBP, LDLR, LIPG, LNPEP, MAN2B1, MAP4K1, MAPK3, MAPK8, MAPK8IP2, MARK3, MC4R, MCRS1, MEN1, MGARP, MGST2, MICAL2, MIMS2, MRE11, MT3, MYD88, MYO5C, MYO9A, NDC1, NDST1, NDST3, NDUFA2, NEDD4, NFKBIA, NISCH, NLRP2, NME4, NMT2, NMU, NOSIP, NOTCH2, NOX3, NOX4, NPC1, NR1D1, NSMCE2, NUCB1, NUFIP1, OR2C1, PARK7, PARP4, PAX6, PDE4A, PEX3, PFKFB3, PIAS4, PKM, PLA2G12A, PLA2G6, PLG, PLOD3, POLR3K, PPARGC1A, PPM1A, PRSS8, PSEN1, PTP4A3, PTPMT1, PTPRH, RAB17, RAB21, RAB3A, RANGAP1, RARA, RB1, RNF41, RNMT, RORA, RP1, RPL22, RPS27A, RREB1, S1PR2, SCN1B, SDR42E2, SEC22A, SEC61G, SFRP1, SFRP4, SGCA, SHANK2, SIRT2, SLC12A3, SLC25A23, SLC25A25, SLC34A1, SLC34A3, SLC45A3, SLC7A4, SLC9A1, SNRNP200, SOCS3, SPACA1, ST8SIA4, STUB1, STX12, STX17, STXBP1, SYNDIG1, TBC1D10A, TBC1D5, TBPL1, TBX5, TBX6, TCN1, TEK, TGFB1, TGFBR3, THBS1, THRA, THUMPD1, TM9SF4, TMED2, TMEFF2, TNFAIP1, TNFAIP2, TPX2, TRIB3, TRMT1, TRPC3, TSPO, TTBK1, UBC, UBE2K, UFL1, UGT1A10, UGT2A1, UNC13D, USP36, VDR, VIL1, VIM, WASL, WHAMM, WIPI2, WNT2, YOD1, YTHDC2, YWHAG, ZC3H7A, ZFYVE21, ZW10

Column: NIHMS1554664-supplement-Sup_DataSet_5.xlsx-GO_ALS-Unnamed_18
Caption: top of the list by performing an incremental enrichment analysis (Methods, see Supplementary Data 4–**5**)  Supplementary Data 5 Gene ontologies of brain disorder risk genes based on cMAGMA
Genes (257): ABCA2, ABL1, ACLY, ADD2, ADORA2A, AKAP8, ALDH1A3, APOA2, APOA4, ARL2BP, ARVCF, ATL3, AXL, B4GAT1, BARX2, BCKDHB, BLOC1S6, BMP2, CAD, CALB1, CAPN12, CAPRIN2, CARM1, CAT, CAV1, CCN3, CD1D, CD44, CDC14B, CHMP1A, CLCA1, CLTC, CNP, COL19A1, CORO1A, CPSF2, CS, CSNK1A1, CTDP1, CTR9, CTSH, CTU1, CYBA, DAP, DGKQ, DOC2A, DPPA3, EAF2, EDEM3, EDN2, EGFR, EGR1, EIF2S2, EIF4B, ELP1, ENG, EP300, EPHA7, EVC, EZH2, FAT2, FBXL4, FCGR2B, FERMT1, FGF21, FGF8, FGGY, FIG4, FLRT1, FOXA2, FOXP1, GAK, GALNT3, GAR1, GATA4, GGT1, GIPC1, GNB1, GOPC, GPC1, GPR68, GRHL3, HARS2, HBD, HCK, HHEX, HMOX1, HNRNPA2B1, HOOK2, HSPA5, HSPB1, IDE, IFT20, IFT74, IGF2BP1, IL1A, IL1B, IL33R, IQGAP1, IRF3, ISOC2, ITCH, KANSL3, KCNN1, KIF11, KLC3, KLHL2, LARGE1, LDLR, LGMN, LMO3, LRRC70, LRRK2, LSG1, LTF, LYPLA2, MALL, MANBA, MAP1LC3A, MAP4K1, MAPK3, MAPK8IP3, MARK2, MED17, MEF2C, MEIS1, METTL21C, MIP, MIS12, MSL1, MT3, MTMR2, MX2, MYADM, MYB, MYF6, MYH10, MYORG, NBN, NCOA3, NDST2, NDUFB5, NDUFS1, NHERF1, NKX2-5, NLRP2, NMT2, NOSTRIN, NOTCH3, NR1H3, NTN1, OCA2, OR5AU1, PARK7, PCSK5, PDAP1, PDPN, PEX19, PHF23, PHLDB2, PI4K2B, PICALM, PIP4K2C, PLA2G5, PLAU, PLPPR5, POFUT1, POMC, PPARGC1A, PPP3CA, PRCP, PRKCH, PSEN1, PTCD2, PTEN, PTGES3, PTK2, PTPN3, PXN, RAB27A, RAB32, RAB5C, RAE1, RANBP9, RANGRF, RAP1GAP, RASGEF1C, RASGRP2, RETREG1, RIPOR1, RNF207, RNF4, ROR2, RPS6KB1, RPSA, RPTOR, RTN4, SASH1, SCN1B, SDR42E1, SERPING1, SFRP1, SH3RF1, SIRT1, SIRT6, SIX1, SLC11A2, SLC14A2, SLC25A4, SLC37A2, SMAD5, SMN2, SNCA, SOX11, SPAG4, SPPL3, SRSF12, ST3GAL5, STAT3, STK3, STOM, STX16, STX17, STXBP3, SYNDIG1, TAF5L, TBP, TCOF1, TGFB1, TGFBR3, THBS4, TMEM108, TOMM40L, TP73, TRH, TRIB2, TRIB3, TRIM37, TRIM58, TRIP4, TRMT1, TRMT11, TRPM5, TSG101, TTYH1, VAMP1, VAMP8, VANGL2, VEGFC, WNT1, WNT11, WNT2, XCL1, XPR1, XYLT1, YWHAE, ZNF326

Column: NIHMS1554664-supplement-Sup_DataSet_5.xlsx-GO_ALS-Unnamed_19
Caption: top of the list by performing an incremental enrichment analysis (Methods, see Supplementary Data 4–**5**)  Supplementary Data 5 Gene ontologies of brain disorder risk genes based on cMAGMA
Genes (245): ABITRAM, ADD1, AFF4, AGO2, AGT, AIRE, AKAP8, AKR1C1, ANLN, APH1A, APOA1, APOA2, APOC3, ARHGEF5, ASAH1, ASB1, ASIC4, ASPH, ATG4B, ATP2B1, ATP6V0A1, ATRN, AVP, AXIN1, B4GALNT1, B4GALT6, BARX1, BCL2, BMP5, BMP8B, BNIP3, BUD23, C9orf72, CADM4, CARMIL2, CASP2, CASQ1, CAV1, CCAR2, CCL20, CD1A, CD2, CD200, CD247, CD36, CD59, CHMP4B, CHRD, CHSY3, CLCN3, CLIP2, CLP1, CNOT2, CNOT4, COL11A1, COL16A1, CPEB3, CREB1, CRTC3, CTNNA3, CUL7, DDX20, DDX5, DNAJA4, DNM2, DUSP10, DUSP12, EIF2AK3, ELOF1, ELOVL3, ELP6, ERCC2, ERLIN1, ETS1, EZH1, F12, FABP4, FBL, FBXL15, FCGR2B, FGF1, FGF10, FGF12, FGF9, FGFR2, FLT4, FOXE3, FRG1, FSCN1, FXR2, FYN, GAP43, GHRH, GJA1, GLI2, GNB1, GOLGA2, GOLPH3, GPLD1, GTF2B, GUCA1B, GZMA, H3-3B, HBB, HIKESHI, HIPK2, HOXD3, HRC, HS3ST4, HSP90AB1, IGFBP4, IGFBP5, IL18R1, IL1B, IMPDH1, INPP5K, ISL1, ITGB2, KANSL1, KCNJ3, KIF5A, KLC3, KLF2, KLHL20, KLHL5, KPNA3, LDLR, LETM1, LGMN, LRP2, MAL2, MAN1C1, MAP1LC3B, MAPK3, MAPK9, MAPKAPK3, MAPT, MARK2, MED17, MEF2C, MIER2, MIS12, MLIP, MT3, MYH7, MYO1G, MYOC, MYOD1, NAMPT, NDE1, NDUFB10, NFKB1, NOS1AP, NOX4, NPRL3, NPY2R, NR1D1, NR5A2, NRP1, NSF, NTN1, NUP160, OCA2, OR9K2, OSTF1, PABPC1, PAK1, PCSK2, PCSK5, PDCD6, PEF1, PERP, PEX19, PHACTR3, PHPT1, PHYH, PI4K2A, PKM, PODXL, POMK, PPARD, PPARGC1A, PPP2R1A, PRDM12, PRDX1, PRKCB, PRKCH, PSIP1, PTGS1, PTH, PTPN14, RAB7A, RANBP1, RAP1A, RET, RNF43, RRAGC, SDHA, SEC16B, SEC22A, SERPINE1, SIX1, SLC11A1, SLC25A25, SLC27A1, SLC27A4, SLC34A2, SLC8A3, SLIT2, SPIRE1, SRC, SRF, ST3GAL4, STAT3, STPG4, STX1A, STX6, SUFU, SUPT6H, TARS1, THAP1, THRAP3, THUMPD1, TIMM17A, TNFSF11, TPR, TRAPPC12, TSNARE1, UBA2, UBE2D3, UBE2D4, UGT1A7, UVSSA, VAMP3, VANGL2, VIL1, VPS11, VPS35, VTN, WASF2, WNK1, WNT10B, WT1, ZBTB7B, ZFP36L2

Column: NIHMS1554664-supplement-Sup_DataSet_5.xlsx-GO_ALS-Unnamed_20
Caption: top of the list by performing an incremental enrichment analysis (Methods, see Supplementary Data 4–**5**)  Supplementary Data 5 Gene ontologies of brain disorder risk genes based on cMAGMA
Genes (239): ABCB11, ABCD3, ABCG1, ABLIM1, ADAR, ADSS2, AKT1, ANK3, AP1B1, AP1M1, APOA2, APOA5, ATP1B2, ATP1B3, BAG3, BAX, BCL2, BIRC5, BMP4, BNIP3, C3, C5AR1, C9orf72, CACNB2, CAPZB, CAV1, CBR4, CCK, CCND1, CCR2, CD1C, CD44, CEACAM6, CELSR1, CENPQ, CGA, CHMP2B, CLASP2, CLDN16, COL9A3, COMMD9, CPB2, CPT1A, CREB1, CRELD1, CRKL, CTSZ, CX3CR1, CXCR4, DDX23, DDX5, DERL2, DGKQ, DHX29, DIMT1, DNAJC27, DNM1, DNMT1, DTNBP1, EDN2, EDN3, EIF3K, EIF4E2, EPHA7, EPO, EPX, ERLIN1, FERMT2, FGF12, FGFR3, FKBP1A, FSD1, FTCD, GALK1, GAPDH, GHRL, GLI3, GMDS, GNAT1, GNS, GPR183, GPR35, GPRC5A, GPX3, GSK3B, HACE1, HBZ, HERPUD1, HNRNPK, HOOK3, HS6ST3, HSD17B11, HSPA8, HSPA9, HSPB1, HYAL2, IARS2, ICAM1, ICAM5, IGF1, IL10, IL33R, ITCH, ITGAV, ITGB3, ITPKB, KCNT1, KCTD10, KIF11, KIF12, KIF27, KIF3B, KLHL3, KPNA4, KPTN, LEO1, LMAN2, LMNA, LMO3, LRP2, LRRC4B, LTBP4, LYPLA2, MAEA, MAN2B1, MAPK3, MAPT, MARCHF5, MARVELD1, MDFI, ME2, MED1, MEF2C, MLLT11, MTBP, MTMR2, MYADM, MYOG, NCF4, NDUFB2, NEDD4, NFE2L2, NLRP12, NNAT, NSD2, NUP133, NUP93, OCA2, OR8B12, ORMDL2, OS9, OXA1L, OXT, P2RX4, PARK7, PARVA, PDGFB, PDPN, PF4, PKM, PKN1, PPP2R2D, PRKCZ, PRPH2, PRRT2, PSMA2, PSPC1, PTPRN, RAB5C, RAC1, RARS1, RIPK1, RNF207, RNF4, ROS1, RPS14, RSF1, SASH1, SCYL2, SEC61A1, SERPINE1, SFRP1, SFRP4, SH3D19, SHH, SIDT2, SIRT1, SKIC8, SKIL, SLC15A4, SLC25A4, SLC30A4, SLC34A3, SLC35B2, SMC3, SMN2, SNAI1, SOX10, SOX11, SP140, ST8SIA2, ST8SIA4, STAP1, STUB1, STX16, STX17, TAB1, TAF12, TAMM41, TGFB3, TGFBR3, THBS1, THOC3, TIRAP, TLE1, TM9SF4, TMED7, TNIP1, TPTE2, TRDMT1, TRPM4, TULP3, UFSP2, UGT1A4, URM1, USP6, VANGL2, WASL, WBP2, WHAMM, WNT11, WNT3, WNT5A, YWHAZ, ZC3HAV1, ZIC2, ZNF326, ZNHIT1, ZPR1

Column: NIHMS1554664-supplement-Sup_DataSet_5.xlsx-GO_ALS-Unnamed_21
Caption: top of the list by performing an incremental enrichment analysis (Methods, see Supplementary Data 4–**5**)  Supplementary Data 5 Gene ontologies of brain disorder risk genes based on cMAGMA
Genes (234): ACACB, ACHE, ACTN4, ACTR2, ADA, ADGRB3, AGO3, AKR1C1, AKR1C4, AMER2, APEX1, APOA1, APOA2, APOA4, APOA5, APOB, APOC3, AREG, ARHGEF5, ATF1, ATF4, AURKA, AXL, BACH2, BCL2, BMP10, C1QBP, CAD, CASC3, CASP9, CAT, CCAR2, CCL2, CD1B, CDK5R1, CHADL, CHAMP1, CHMP2B, CHMP5, CHRD, CLCN3, CLTC, CLU, CMKLR1, CMTM8, CNOT2, CNPY2, CNTNAP1, COMT, CPEB1, CPEB2, CRELD1, CRH, CSNK1A1, CTNS, CTR9, CTSH, CUBN, DARS1, DHX8, DLC1, DLD, DNAJB1, DNER, DNM2, DUOX2, DUSP10, EDN2, EGF, EGFR, EIF2AK3, EIF2AK4, ELP1, ELP5, EP300, EPHA2, EZH2, F5, FADS2, FGF10, FGFR4, FHIP1B, FKBP8, FOXC2, FTSJ3, GAL3ST1, GATA4, GCH1, GFI1, GFRA4, GLI3, GOLGB1, GOLPH3, GPAM, GPI, GPLD1, GSK3B, GTF2E1, GTF2H5, HAND1, HCRTR1, HES1, HEXB, HIF1A, HLTF, HMOX1, HNRNPD, HSD17B1, HSPA6, HSPB1, IFT80, IGF1, INF2, INPP5E, IP6K2, ISL1, ITGA8, ITGB3, JAK2, KAT2B, KCNB1, KIF13A, KIF20A, KIF24, KLHL42, KMT5B, KPNA5, KPNB1, LMO3, LRP1, LRRK2, MANBA, MAP1LC3A, MAPK8, MCL1, MEGF8, MELTF, METTL21C, MOGS, MT3, MTMR3, MTTP, MX2, MYH7, MYH9, MYOD1, NAA60, NDUFS6, NEBL, NFAT5, NLRP12, NOTCH2, NPY2R, OBP2B, P2RX4, PARK7, PDC, PFN2, PLA2G2F, POU4F2, PPP1R12A, PRKAA2, PRKCB, PRLH, PRPF3, PTPN3, PTPRJ, QKI, RAB17, RAB7A, RAD51, RIOK2, RNF8, RPL18, RREB1, RUFY3, SART1, SCN3B, SEC24A, SERPING1, SESN1, SGK1, SIRT2, SLC24A1, SLC25A32, SLC30A4, SLC35B2, SLC8A3, SLC9B2, SMAD9, SMC3, SMURF2, SOX18, SPDL1, SRC, SRPK1, STX4, STX6, STXBP6, SULT1A3, SYK, SYT4, TACR1, TAL1, THRAP3, THRSP, TLR6, TMEM106B, TMEM115, TNFAIP1, TNFAIP3, TNFRSF1B, TNIP1, TNKS2, TOP2B, TRIOBP, TRMT6, TTYH1, U2AF2, UGCG, UGGT1, UGT1A9, UGT2A2, UNC13A, VAMP1, VTI1A, WASL, WIPI1, WNT3A, WNT5B, WNT9B, XRN1, ZNF304, ZNF423

Column: NIHMS1554664-supplement-Sup_DataSet_5.xlsx-GO_ALS-Unnamed_22
Caption: top of the list by performing an incremental enrichment analysis (Methods, see Supplementary Data 4–**5**)  Supplementary Data 5 Gene ontologies of brain disorder risk genes based on cMAGMA
Genes (218): ABCA7, ABHD17B, ABI1, ACKR4, ACO2, AGPAT5, AKT1, AMPH, APH1A, APOA1, APOA4, APOC3, AQP10, AQP9, ARHGEF7, ASNS, ATP6V0A1, BMP2, BTBD18, C9orf72, CAPN3, CASP8, CD1E, CD93, CDKN3, CHFR, CLEC4A, CNOT3, COG3, COL16A1, COQ5, CPEB4, CPN2, CSNK1A1, CTNNB1, CTU2, CXCR2, DAAM1, DBN1, DICER1, DLG1, DMTN, DRD2, EFL1, EGF, EGFR, EPHA7, EVX1, EXOSC7, EXOSC9, FBN1, FBXW11, FGD3, FGF9, FGFR1, FLT1, FOXC2, GABARAP, GAL, GJC1, GNPTG, GOLIM4, HES1, HEY2, HEYL, HHEX, HIPK1, HLTF, HOXC11, HSD3B1, ID3, IER5, IFNK, IFT20, IGFBP4, IL12RB1, IL13, IL1B, IL6ST, INHBA, INS, ITGB2, JAK2, JUN, KATNAL1, KCNA1, KIF11, KIF13B, KIF18A, KIF3B, KIFAP3, KLF15, KLF4, LAMA1, LAMC3, LAMP3, LARS1, LEPROTL1, LIPA, LRP1, LRP6, LRRK2, MAL, MAP1LC3A, MAP2K2, MAPK8, MAPKAPK2, MAPKAPK3, METTL8, MOBP, MRAP2, MRE11, MYH7B, NDUFB7, NDUFB9, NEU2, NKX6-1, NOP2, NOTCH1, NRP1, NUFIP1, OPN4, OR8I2, ORMDL1, P2RX1, PADI2, PALM, PARP11, PDGFB, PFKP, PIP4P2, PLA2G4D, PM20D1, PNPLA8, POLR2B, POLR3K, PPARGC1A, PRDX5, PRKAA2, PRPF39, PSEN1, PSMD11, PTPRN, PUS7, RFFL, RIPK2, RIT2, RNF10, RNF185, RNF4, RNF7, RPE65, RPS27A, RUFY3, RYR1, S1PR1, SAMD4B, SATB1, SEL1L, SENP6, SERPING1, SETX, SIRT5, SIX1, SIX4, SKIC8, SLC33A1, SLC37A1, SLFN14, SLIT2, SMAD3, SMARCE1, SMNDC1, SOX11, SOX15, SOX18, SPP2, SREBF1, SSTR1, ST8SIA6, STX17, STX6, SULT1E1, SUPT4H1, SYTL1, TAB2, TBK1, TCF15, TESC, TESK1, TGFB1, TGFB2, TGFBR1, TLCD3B, TMBIM6, TMEM106B, TRIM32, UBB, UBE2D3, UBE2R2, UBE3A, UGT1A1, USF1, UVRAG, VDR, VMA12, VTI1A, WAPL, WARS2, WFS1, WIPI2, WNT11, WNT5A, XPO5, YTHDF2, YWHAH, ZC3H11A, ZMPSTE24

Column: NIHMS1554664-supplement-Sup_DataSet_5.xlsx-GO_ALS-Unnamed_23
Caption: top of the list by performing an incremental enrichment analysis (Methods, see Supplementary Data 4–**5**)  Supplementary Data 5 Gene ontologies of brain disorder risk genes based on cMAGMA
Genes (216): ADAM11, ADCYAP1, ADRA2A, ALDOC, ALKBH5, APH1A, APOA2, APOC3, ARID1A, ARNT, ART4, ATP1B1, ATP6V0A4, B4GALNT1, B4GALT3, BAZ2A, BIN3, BIRC6, BMP4, BMP5, BNIP3, BRAF, C4BPB, C5AR1, CBLN2, CCNA2, CCNH, CDC23, CDC25B, CDHR2, CDK10, CDK19, CDS1, CERS2, CKB, CLTC, COIL, COMP, CPEB1, CSNK2A2, CSPP1, CUBN, CUL2, CYBA, DAPK1, DARS2, DEGS1, DGCR8, DNM2, DRD5, DSP, DUOX1, DYNC1I2, EFNA2, EGFR, EIF2A, EPB41L3, FAP, FGD4, FGFRL1, FKBP8, FMC1, FXYD6, FYCO1, GBF1, GCN1, GCSH, GDNF, GHRL, GLI2, GLI3, GREM1, GSTZ1, GTF2H5, GTF3C1, HIPK2, HMOX1, HOOK2, HOXA1, HPCA, HSD3B2, ICAM1, IDH3B, IFIH1, IFIT1, IL1B, IL6, IL6ST, IPO11, ITGAM, ITGB2, JAK2, KARS1, KAT2A, KCNIP3, KDM4D, KIF5A, KLHL18, KLKB1, KPNB1, LARGE1, LBP, LMAN2L, LRP1, LUZP1, MAN2C1, MAPK8, MAPKAPK2, MCM2, MEIS1, MET, METTL16, MGRN1, MIB1, MISP, MTMR2, MVD, MYADM, MYH14, MYO1D, NACA, NAGLU, NBR1, NCF4, NCK2, NCOA3, NDUFC2, NKX2-5, NR1D1, NRP1, NRXN3, NSUN3, NSUN4, NTRK2, OLFM4, OR8U1, OSBP, P2RX6, PANK2, PCBP4, PCM1, PDPN, PDS5A, PEX6, PHF5A, PIK3R2, PKM, PKN1, PLAT, PLEKHO1, PLLP, PLPP1, PPARGC1A, PRKAR1A, PRKCZ, PRMT8, PROM2, PSEN1, PSME4, PTGS2, RAB30, RALY, RBMS3, RIOK2, RPRD2, RRN3, RSPH4A, S1PR2, SASH1, SCN5A, SCP2, SENP1, SLC25A32, SLC25A33, SLIT2, SMAD3, SMAD4, SOCS1, SP3, SPON2, SREBF1, ST3GAL5, STAG1, STAP1, STAT3, SUFU, SYNE2, SYNJ1, TACSTD2, TAFA3, TAOK2, TBX1, TGFB2, TGFBRAP1, THRA, TICAM1, TOMM40L, TPM1, TPR, TRAM2, TRPM6, TSPO2, UBE2K, UBE3D, UGT1A8, VAMP1, VAMP5, VAPB, VPS16, WEE2, WNT1, WNT5A, XRN1, ZFP36L2, ZNF639, ZNF692

Column: NIHMS1554664-supplement-Sup_DataSet_5.xlsx-GO_ALS-Unnamed_24
Caption: top of the list by performing an incremental enrichment analysis (Methods, see Supplementary Data 4–**5**)  Supplementary Data 5 Gene ontologies of brain disorder risk genes based on cMAGMA
Genes (213): AARS2, ACHE, ACTN4, ADAT2, ADD1, ADM, AKR1B15, AKR1C2, ALKBH1, APEX1, APOA1, APOA5, APOE, ARAP1, ARF1, ASXL1, ATP11B, BAG5, BCKDK, BMP2, C4BPB, CALR, CAPZB, CAV3, CBFB, CCND1, CCNK, CD44, CDHR3, CDK5, CDKN1B, CHFR, CHMP5, CPLX2, CRHBP, DAOA, DDX5, DHFR, DNAJC7, DNM2, DOC2A, DUOX2, EGFR, ELP3, ENO1, ENPP1, EYA1, EZH2, EZR, FA2H, FGF4, FGFR2, FXYD2, GALNT1, GATA2, GATA4, GIP, GOSR2, GPAM, GPC1, GPSM2, GRB10, GTF2H2, HBA2, HDAC4, HEMK1, HMGXB4, HMOX1, HNRNPA2B1, HPN, HSP90AA1, HSPA8, IGFBP5, IL2RA, IL2RB, IL7R, INSM1, ITCH, ITGB1BP1, ITGB2, KANK1, KEL, KIF27, KLHL24, KRT6B, LBP, LHX2, LIMS2, LIN28A, LRTM1, MANBA, MAPT, MARCHF6, MCM2, MDM2, MEGF10, MEX3C, MIEN1, MOV10L1, MSLN, MSTN, MTF2, MTMR14, MTMR2, MTSS1, MYLK2, MYO5C, MYOG, NDC1, NDRG4, NHERF1, NME5, NR1D1, NR2F2, NRF1, NRP1, NTN4, NUCLEOLIN, NUP88, OPN1SW, OR10V1, ORC6, OSGEP, P3H1, P3H4, PDCD6, PI4KA, PINK1, PIP4K2A, PKN1, PLAAT3, PLSCR4, PRKCB, PRKCG, PRKCI, PRKCQ, PRMT1, PSEN1, PSME1, PTK7, RAB17, RABGEF1, RAD51, RANGAP1, RANGRF, RARB, RBCK1, RBP2, RNF24, RP1, RPGRIP1L, RPH3AL, RPL3, RPS27A, RPS3A, RRAGA, RTN4R, RYR2, S1PR2, SCD5, SEC61A1, SEMA5A, SERPINF2, SERPING1, SHH, SIPA1L3, SLC11A2, SLC13A1, SLC15A2, SLC16A10, SLC25A42, SLC26A2, SLC33A1, SMAD5, SMPD2, SNAI1, SNW1, SNX1, SOX11, SRI, ST6GALNAC5, ST6GALNAC6, STOML2, SULT1E1, SUMO1, SYNE1, TAF5L, TAOK2, TAPT1, TCAP, TENT2, TFPI2, TGFBR1, TP53INP1, TRAM1, TRAP1, TRIB2, TRMT1L, TRMT6, TSNARE1, UBE2B, UBE2S, UCN2, UGT1A10, UMPS, VAMP2, VPS35, VPS4B, WASF2, WHAMM, WNT2B, ZFP36, ZRANB3

Column: NIHMS1554664-supplement-Sup_DataSet_5.xlsx-GO_ALS-Unnamed_25
Caption: top of the list by performing an incremental enrichment analysis (Methods, see Supplementary Data 4–**5**)  Supplementary Data 5 Gene ontologies of brain disorder risk genes based on cMAGMA
Genes (195): ACAT1, ACSBG1, ACVR2A, AKAP9, ALDOA, ANK3, ANP32B, ANXA2, APOA4, ATF1, ATPSCKMT, AUTS2, AVPR1A, AXIN1, B3GALT2, BCL2, BIN3, BLTP3B, BMP7, BRAF, C1QBP, CACNB3, CAMSAP1, CASC3, CAV3, CCL20, CCM2L, CCNH, CDC14B, CDC45, CDC6, CDH15, CDK2, CEBPB, CERS5, CHRNB2, CLOCK, COLEC11, COMMD9, CRH, CRYAB, CTBS, DAPL1, DHRS4, DHX9, DLG1, DMAC2, DNAJC7, EGFR, EIF4A1, ENG, ERBB3, EZR, FBLN1, FBXO31, FBXW11, FGFR4, FLI1, FSTL4, GCM2, GLI3, GML, GPSM2, HES1, HES3, HLF, HPSE, HSP90AA1, HSPA8, HSPB1, IBSP, ICMT, IGFBP5, IL15RA, IL17RC, IL1B, IL4, INPP5E, JADE1, JAM3, KCNC4, KDM5B, KIF20A, KIF22, KIF24, KLC3, KLF2, KLHL29, KRT1, LDLR, LHX3, LILRB4, LMAN2, LRRC47, LRRK2, MCM6, MDK, MED4, MEF2C, METRNL, MGST3, MT3, MYB, MYCN, MYH6, NF2, NGLY1, NKX2-5, NR1D1, OR5A1, OS9, OVOL2, P2RX4, PAX2, PCOLCE, PDE6A, PDPN, PEF1, PHACTR3, PIP4K2C, PIP4P1, PLA2G2D, PLA2G4F, PRKCZ, PRSS1, PSMA6, PTGES2, PTPN6, PTPRZ1, PUS7, RAB5A, RAB5C, RARB, RBP1, REEP1, RNF13, RORA, RPL7L1, RYR1, SAR1B, SART3, SCN2B, SDHA, SERPINE1, SETX, SFRP1, SIX1, SIX4, SLC11A2, SLC25A33, SLC25A41, SLC2A3, SLC33A1, SLC34A3, SLC4A11, SLC8A3, SMAD3, SMARCD3, SNAI1, SNCA, SNX1, SNX9, SOX18, SP100, SPAG4, SRF, SRI, SRPK1, STK32C, SULF1, TAB1, TAF10, TARBP2, TCF7L1, TGFBR1, THOC3, TIMM10, TMEM119, TMEM97, TOP2A, TRMT13, TRMT2A, TSPO, TXNDC9, U2AF2, UBC, UBE2D2, UFM1, USP4, VANGL2, VTI1A, VTI1B, WNT10A, ZFPM1, ZFYVE21
